Paper: PMC11161515
Gene lists read by software from the paper's tables and supplementary files (Rummagene). Names were converted to human gene symbols, whatever the organism studied; row order is not kept.

Column: 41467_2024_49031_MOESM4_ESM.xlsx-Data_5-Unnamed_3
Genes (8): ATG16L2 CLPSL1 MC1R MFSD12 OCA2 SCARB1 UGT1A3 UGT1A6

Column: 41467_2024_49031_MOESM4_ESM.xlsx-Data_11-Unnamed_2
Genes (75): ADM AMPD3 BMPR1A BNC2 CACTIN CDK10 CEP70 CHMP1A COPB2 CPNE7 CTR9 DBNDD1 DEF8 DLX5 DLX6 DRC4 ELK4 ESYT3 FAM25A FZR1 GAB2 GAN GIPC3 GLIS1 KCNC4 KCTD21 KLHL2 LAMTOR5 LDB3 LTBP1 MC1R MFSD12 MROH2A NARS2 NDC1 NFIC NME9 NUCKS1 OPN4 PKD1L2 PM20D1 RAB29 RBP1 RPL13 SEM1 SHLD2 SIRT6 SLC16A4 SLC22A31 SLC41A1 SLC45A3 SLC60A1 SLC6A17 SNORC SPATA2L SPG7 SPIRE2 STRIP1 SWAP70 SYN2 TCEANC2 TCF25 TEKTIP1 TENT5A TMTC3 TSEN2 TTC27 TUBB3 UBC UGT1A1 UGT1A6 USP35 USP40 VPS9D1 ZNF276

Column: 41467_2024_49031_MOESM4_ESM.xlsx-Data_12-Unnamed_1
Genes (36): AMPD3 ATG16L2 BCKDHB BCO1 BNC2 CPNE7 CTR9 DEF8 DLX5 GAB2 GLIS1 KITLG KLHL2 LDB3 LTBP1 MC1R MFSD12 MRPS22 NUCKS1 OCA2 OPN4 PM20D1 RAB29 RAB32 SCARB1 SEM1 SLC45A3 SLC6A17 SNORC SPIRE2 TENT5A TMTC3 TRPS1 UGT1A6 USP35 ZNF276
